Paper: PMC5379161
Gene lists read by software from the paper's tables and supplementary files (Rummagene). Names were converted to human gene symbols, whatever the organism studied; row order is not kept.

Column: ijos201657x1.docx-0-Gene
Caption: Click here for additional data file
Genes (6): MMP9, MMP3, GAPDH, ACAN, MMP13, COMP
